Paper: PMC9086365
Source: Rummagene, which extracts columns of genes from supplementary tables. Genes are given as human symbols even where the study used another organism, and not in the table's order.

Column: fcell-10-835043.nxml--Gene
Caption: expressed ERGs were subjected to univariate Cox regression analysis to obtain 37 prognostic genes (**Table 1**)  Results of univariate cox regression analysis in the TCGA cohortADAM12ADAM8ADAMTS8AHSGAPOC3BCANCAV1CAV2CDK1CLEC14ACOCHCOL22A1COL6A6COL7A1COL9A1CPS1CTSVENTPD2F12FAM107AFBN2FERMT1FGAFGF2FOXF1GDF10HPSE2ITGA8JAM2LYPD3MFAP4RGCCSERPINB5SMOC1TEKTINAGZG16
Genes (37): ADAM12, ADAM8, ADAMTS8, AHSG, APOC3, BCAN, CAV1, CAV2, CDK1, CLEC14A, COCH, COL22A1, COL6A6, COL7A1, COL9A1, CPS1, CTSV, ENTPD2, F12, FAM107A, FBN2, FERMT1, FGA, FGF2, FOXF1, GDF10, HPSE2, ITGA8, JAM2, LYPD3, MFAP4, RGCC, SERPINB5, SMOC1, TEK, TINAG, ZG16

Column: Table1.XLSX-Sheet1-FRAS1
Caption: Click here for additional data file
Genes (948): A1BG, A2M, ABI3BP, ABL1, ACAA1, ACAN, ACAT1, ACHE, ACOT11, ACR, ACSM1, ACTG1, ACTN1, ACTN2, ACTN3, ADAM10, ADAM11, ADAM12, ADAM15, ADAM19, ADAM8, ADAM9, ADAMDEC1, ADAMTS1, ADAMTS10, ADAMTS12, ADAMTS13, ADAMTS14, ADAMTS15, ADAMTS16, ADAMTS17, ADAMTS18, ADAMTS19, ADAMTS2, ADAMTS20, ADAMTS3, ADAMTS4, ADAMTS5, ADAMTS6, ADAMTS7, ADAMTS8, ADAMTS9, ADAMTSL1, ADAMTSL2, ADAMTSL3, ADAMTSL4, ADAMTSL5, ADGRG1, ADGRG6, ADIPOQ, ADTRP, AEBP1, AGRN, AGT, AHCTF1, AHSG, ALDH1L2, ALDH2, ALDH7A1, ALOX5, ALPL, AMBN, AMBP, AMELX, AMELY, AMTN, ANG, ANGPT1, ANGPT2, ANGPT4, ANGPTL1, ANGPTL2, ANGPTL3, ANGPTL4, ANGPTL5, ANGPTL6, ANGPTL7, ANOS1, ANTXR1, ANXA1, ANXA11, ANXA2, ANXA4, ANXA5, ANXA6, ANXA7, ANXA8, APCS, APLP1, APOA1, APOA4, APOC3, APOD, APOE, APOH, APP, ARL2, ARL2BP, ASPN, ATP5F1A, ATP5F1B, ATP7A, ATRN, ATRNL1, ATXN1L, AZGP1, B4GALT1, BASP1, BAX, BCAM, BCAN, BCAS3, BCKDHB, BCL2, BCL3, BCR, BGN, BLOC1S1, BMP1, BMP2, BMP7, BMPER, BSG, BST1, BTD, C17orf58, C1QA, C1QB, C1QBP, C1QC, C6orf15, CAD, CALR, CAPN1, CAPN2, CAPNS1, CAPNS2, CARMIL2, CASK, CAT, CAV1, CAV2, CBLN1, CBLN4, CCBE1, CCDC80, CCL21, CCL25, CCL28, CCN1, CCN2, CCN3, CCN4, CCN5, CCN6, CD151, CD180, CD200, CD248, CD34, CD36, CD3E, CD4, CD44, CD47, CD63, CDH1, CDH13, CDH2, CDK1, CDON, CEACAM6, CER1, CFL1, CFL2, CFLAR, CFP, CHAD, CHADL, CHI3L1, CHMP1A, CIB1, CILP, CLASP1, CLASP2, CLC, CLEC14A, CLEC3B, CLIC4, CLU, CMA1, COASY, COCH, COL10A1, COL11A1, COL11A2, COL12A1, COL13A1, COL14A1, COL15A1, COL16A1, COL17A1, COL18A1, COL19A1, COL1A1, COL1A2, COL20A1, COL21A1, COL22A1, COL23A1, COL24A1, COL25A1, COL26A1, COL27A1, COL28A1, COL2A1, COL3A1, COL4A1, COL4A2, COL4A3, COL4A4, COL4A5, COL4A6, COL5A1, COL5A2, COL5A3, COL6A1, COL6A2, COL6A3, COL6A5, COL6A6, COL7A1, COL8A1, COL8A2, COL9A1, COL9A2, COL9A3, COLEC12, COLGALT1, COLQ, COMP, CPA3, CPB2, CPN2, CPS1, CREB3L1, CRELD1, CRISP3, CRISPLD2, CRTAP, CRYM, CS, CSF1, CSGALNACT1, CSPG4, CST3, CSTB, CTHRC1, CTRB1, CTRB2, CTSB, CTSC, CTSD, CTSF, CTSG, CTSH, CTSK, CTSL, CTSS, CTSV, CTSZ, CX3CL1, CXCL12, CYP1B1, DAG1, DAND5, DCN, DDR1, DDR2, DEFA1, DEFB118, DGCR6, DLG1, DMBT1, DMP1, DMTN, DNAJC15, DNMT3A, DPP4, DPT, DSPP, DST, ECH1, ECM1, ECM2, EDA, EDIL3, EFEMP1, EFEMP2, EFNA5, EGFL6, EGFL7, EGFLAM, ELANE, ELF3, ELFN1, ELFN2, ELN, EMILIN1, EMILIN2, EMILIN3, ENAM, ENG, ENTPD2, EPDR1, EPHA3, EPHX2, EPYC, ERBB4, ERBIN, ERCC2, ERO1A, ETS1, EXOC8, EXT1, EYS, F11R, F12, F13A1, F2, F3, F7, F9, FABP1, FAM107A, FAM20A, FAM20C, FAP, FBLN1, FBLN2, FBLN5, FBLN7, FBN1, FBN2, FBN3, FCGBP, FCN1, FCN2, FCN3, FER, FERMT1, FERMT3, FGA, FGB, FGF1, FGF10, FGF2, FGF9, FGFBP3, FGFR2, FGFR4, FGG, FGL1, FGL2, FH, FIBCD1, FKBP10, FLG, FLOT1, FLRT1, FLRT2, FLRT3, FMOD, FN1, FOXC1, FOXC2, FOXF1, FOXF2, FOXO3, FREM1, FREM2, FREM3, FSCN1, FURIN, FZD4, GARS1, GAS2, GAS6, GDF10, GDF15, GFOD2, GFUS, GH1, GLG1, GLRX2, GLUD1, GNPAT, GOT2, GP1BA, GP2, GPC1, GPC2, GPC3, GPC4, GPC5, GPC6, GPLD1, GPM6B, GREM1, GRHPR, GSR, GSTK1, GSTP1, HADH, HAPLN1, HAPLN2, HAPLN3, HAPLN4, HAS1, HAS2, HAS3, HAT1, HDGF, HLCS, HMCN1, HMCN2, HNRNPA2B1, HNRNPM, HPN, HPSE, HPSE2, HPX, HRG, HRNR, HSD17B12, HSP90B1, HSPA1L, HSPA9, HSPD1, HSPE1, HSPG2, HTRA1, IBSP, ICAM1, ICAM2, ICAM3, ICAM4, ICAM5, IDE, IDH1, IDH2, IFNA2, IGFALS, IGFBP7, IHH, IL6, IL7, IMPG1, IMPG2, INHBE, IQGAP1, ITGA1, ITGA10, ITGA11, ITGA2, ITGA2B, ITGA3, ITGA4, ITGA5, ITGA6, ITGA7, ITGA8, ITGA9, ITGAD, ITGAE, ITGAL, ITGAM, ITGAV, ITGAX, ITGB1, ITGB2, ITGB3, ITGB4, ITGB5, ITGB6, ITGB7, ITGB8, ITGBL1, ITIH1, ITIH2, ITIH4, ITIH5, JAG1, JAM2, JAM3, JUP, KARS1, KAZALD1, KDR, KERA, KIF9, KLK2, KLK4, KLK5, KLK7, KLKB1, KNG1, KRT1, KRT8, L1CAM, LACRT, LAD1, LAMA1, LAMA2, LAMA3, LAMA4, LAMA5, LAMB1, LAMB2, LAMB3, LAMB4, LAMC1, LAMC2, LAMC3, LAMP2, LCP1, LEFTY2, LGALS1, LGALS3, LGALS3BP, LGALS4, LGALS9, LINGO1, LINGO2, LINGO3, LINGO4, LMAN1, LMAN1L, LOX, LOXL1, LOXL2, LOXL3, LOXL4, LRIG1, LRIG2, LRIG3, LRP1, LRP5, LRRC15, LRRC17, LRRC24, LRRC32, LRRC3B, LRRC3C, LRRK2, LRRN1, LRRN2, LRRN3, LRRTM1, LRRTM3, LRRTM4, LTBP1, LTBP2, LTBP3, LTBP4, LUM, LYPD3, LYPD5, LYVE1, MADCAM1, MARCOL, MATN1, MATN2, MATN3, MATN4, MBL2, MDH2, MDK, MEGF9, MELTF, MEPE, MFAP1, MFAP2, MFAP4, MFAP5, MFGE8, MGP, MIA, MINK1, MMP1, MMP10, MMP11, MMP12, MMP13, MMP14, MMP15, MMP16, MMP17, MMP19, MMP2, MMP20, MMP21, MMP23B, MMP24, MMP25, MMP26, MMP27, MMP28, MMP3, MMP7, MMP8, MMP9, MMRN1, MMRN2, MPST, MPV17, MPZL3, MRPL18, MSLN, MST1, MTHFD2, MUC17, MUC2, MUC3A, MUC4, MUC5AC, MUC5B, MUC6, MXRA5, MXRA7, MXRA8, MYF5, MYH11, MYO1E, MYOC, NAXE, NBL1, NCAM1, NCAN, NDNF, NDP, NDUFAF7, NF1, NFKB2, NID1, NID2, NLGN1, NOS2, NOTCH1, NOX1, NOXO1, NPHS1, NPNT, NPPA, NR2E1, NRP1, NRROS, NTN1, NTN3, NTN4, NTN5, NTNG1, NTNG2, NUDT1, NUDT9, NUMA1, NYX, OC90, OGG1, OGN, OIT3, OLFML2A, OMD, OPTC, ORM1, ORM2, OTC, OTOA, OTOG, OTOGL, OTOL1, OVGP1, OXCT1, P3H1, P3H2, P3H4, PAPLN, PARK7, PCK2, PCOLCE, PCSK6, PDGFA, PDGFB, PDGFRA, PDK2, PDK4, PDPN, PECAM1, PEX1, PF4, PHLDB1, PHLDB2, PHOSPHO1, PI3, PKD1, PKHD1, PKM, PLAU, PLEKHA2, PLET1, PLG, PLOD3, PLSCR1, PMPCA, PODN, POMT1, POMZP3, POSTN, PPFIA2, PRDX4, PRDX5, PRELP, PRG2, PRG3, PRG4, PRKCD, PRKCZ, PRSS1, PRSS2, PRTN3, PSAP, PSMA6, PTEN, PTK2B, PTN, PTPRA, PTPRJ, PTX3, PXDN, PZP, QSOX1, RAC1, RAMP2, RARRES2, RB1, RBP3, RECK, RELL2, RGCC, RHOA, RIC1, RIC8A, RIDA, ROCK1, RPS3, RPSA, RRAS, RTBDN, RTN4RL1, RTN4RL2, RUNX1, RUVBL1, RUVBL2, S100A10, S100A4, S100A6, S100A7, S100A8, S100A9, SBSPON, SCARA3, SCUBE1, SCUBE3, SCX, SDC2, SDC3, SDC4, SEMA3B, SEMA3E, SEMA7A, SERAC1, SERPINA1, SERPINA3, SERPINA5, SERPINB1, SERPINB12, SERPINB5, SERPINB6, SERPINB8, SERPINB9, SERPINC1, SERPINE1, SERPINE2, SERPINF1, SERPINF2, SERPING1, SERPINH1, SFRP1, SFRP2, SH3PXD2A, SH3PXD2B, SHH, SHMT2, SIGLEC1, SIRT3, SIRT4, SLC12A2, SLC25A5, SLC2A10, SLC39A8, SLC9A1, SLIT2, SLK, SLPI, SMAD3, SMOC1, SMOC2, SMPD3, SNED1, SNORC, SNW1, SOD1, SOD2, SOD3, SOST, SOX9, SPACA3, SPARC, SPARCL1, SPINK5, SPINT1, SPINT2, SPOCK2, SPON1, SPON2, SPP1, SPP2, SPTBN4, SRC, SRF, SRPX, SRPX2, SSBP1, SSC5D, ST7, STATH, SUCLA2, SULF1, SULF2, TCF15, TECTA, TECTB, TEK, TENM1, TFIP11, TFPI2, TGFB1, TGFB1I1, TGFB2, TGFB3, TGFBI, TGFBR1, TGFBR3, TGM2, TGM4, THBS1, THBS2, THBS3, THBS4, THSD1, THSD4, THY1, TIAM1, TIE1, TIMP1, TIMP2, TIMP3, TIMP4, TINAG, TINAGL1, TLL1, TLL2, TLR2, TLR3, TLR4, TMEFF1, TMEFF2, TMEM38B, TMPRSS6, TNC, TNF, TNFRSF11B, TNFRSF1A, TNFRSF1B, TNN, TNR, TNXB, TOMM70, TP53, TPSAB1, TPSB2, TRIL, TSC1, TST, TTR, TUFM, TUFT1, TXN2, TYMS, UCMA, UMOD, UMODL1, UQCC2, USH2A, UTRN, VASN, VCAM1, VCAN, VCL, VDAC1, VEGFA, VIM, VIT, VTN, VWA1, VWA2, VWC2, VWF, WASHC1, WNT11, WNT2, WNT2B, WNT3, WNT3A, WNT4, WNT5A, WNT5B, WNT6, WNT7A, WNT8A, WT1, ZAN, ZG16, ZP1, ZP2, ZP3, ZP4, ZPLD1

Column: Table3.DOCX-0-Gene; Table2.DOCX-0-Gene
Caption: Click here for additional data file
Genes (8): ADAMTS8, CPS1, CTSV, ENTPD2, FERMT1, ITGA8, LYPD3, SERPINB5
